Gene lists read by software from the paper's tables and supplementary files (Rummagene). Names were converted to human gene symbols, whatever the organism studied; row order is not kept.

Genes (724): A1BG, A2M, ABHD10, ABHD14B, ACAA2, ACAT1, ACAT2, ACO2, ACOT7, ACP1, ACTB, ACTC1, ACTG1, ACTN4, ACTR1A, ACTR3C, ADD1, ADD2, ADIRF, ADISSP, ADK, ADSL, AHCY, AHNAK, AHSG, AHSP, AK1, AK2, AKAP12, AKR1B1, AKR7A2, ALAD, ALB, ALDH16A1, ALDH1A1, ALDH2, ALDH6A1, ALDH7A1, ALDOA, ALDOC, AMPH, ANK1, ANXA1, ANXA2, ANXA5, ANXA6, ANXA7, AP2A1, AP2B1, APEH, APOA1, APOA2, APOA4, APOC1, APOC2, APOC3, APOD, APOE, APOH, APRT, ARF1, ARG1, ARHGDIA, ARHGDIB, ARPC5L, ASRGL1, ATIC, ATOX1, ATP1A3, ATP1B1, ATP5F1A, ATP5F1B, ATP5F1C, ATP5F1D, ATP5IF1, ATP5ME, ATP5MG, ATP5PD, ATP5PF, ATP5PO, ATP6V1A, ATP6V1B2, ATP6V1E1, ATP6V1F, ATP6V1G1, AZGP1, B2M, BASP1, BCAN, BCAS1, BID, BIN1, BLMH, BLVRA, BLVRB, BOLA2, BPGM, BSN, C1QBP, C3, C4B, C9orf40, CA1, CA2, CA3, CADM2, CALD1, CALM3, CALML5, CALR, CAND1, CAP1, CAP2, CAPG, CAPN1, CAPNS1, CAPZA1, CAPZA2, CAPZB, CARHSP1, CARM1, CASP14, CAST, CAT, CBR1, CBR3, CCK, CCS, CCT2, CCT3, CCT4, CCT5, CCT6A, CCT7, CCT8, CDC42EP4, CDSN, CDV3, CFB, CFH, CFHR1, CFI, CFL1, CFL2, CHCHD2, CHCHD3, CHCHD6, CHL1, CHMP4B, CILP, CKB, CKMT1A, CLCF1, CLIC1, CLTA, CLTB, CLTC, CLU, CMPK1, CNP, CNPY3, CNRIP1, CNTN1, COL1A1, COL1A2, COPS3, COPS4, CORO1A, COX4I1, COX5A, COX5B, COX6B1, COX7A2, COX7A2L, COXFA4L3, CPLX1, CPLX2, CRCT1, CRLF3, CRMP1, CRYAB, CRYM, CRYZ, CSRP1, CST3, CSTA, CSTB, CTBP1, CTSB, CTSD, CUTA, CYB5A, CYCS, DBI, DBNL, DCD, DCTN2, DDAH1, DDAH2, DDI2, DDT, DEFA3, DLAT, DLD, DMTN, DNAJB2, DNM1, DNPH1, DPP3, DPYSL2, DPYSL3, DPYSL5, DSC1, DSC3, DSG1, DSP, DSTN, DTYMK, DYNC1I1, DYNC1I2, DYNLL1, DYNLL2, DYNLRB1, ECHS1, EIF2S3B, EIF4B, EIF4H, EIF5A, EIF6, ENO1, ENO2, ENOPH1, ENPP6, ENSA, EPB41, EPB41L3, EPB42, EPN1, ERMN, ERP29, ESD, ETFA, ETFB, F2, FABP3, FABP5, FAH, FBP1, FGA, FGB, FGG, FH, FKBP1A, FLNA, FLOT1, FLOT2, FN1, FSCN1, FTH1, FTL, G6PD, GAP43, GAPDH, GATD3, GBP1, GC, GCLC, GCLM, GDA, GDI1, GDI2, GET3, GFAP, GFUS, GGCT, GLO1, GLOD4, GLRX, GLRX3, GLS, GLTP, GLUD1, GLUL, GMFB, GMPR, GNB1, GNB2, GOT1, GOT2, GPNMB, GPX1, GRHPR, GSTO1, GSTP1, GUK1, GYPA, H1-2, H1-4, H1-5, H2AC14, H2BC13, H3-3A, H3C1, H4C1, HADH, HADHA, HAGH, HAPLN2, HBA1, HBB, HBD, HBG1, HBG2, HBM, HBQ1, HBZ, HEBP1, HINT1, HK1, HMBS, HNRNPA1, HNRNPA2B1, HNRNPA3, HNRNPD, HNRNPH2, HNRNPK, HP, HPRT1, HPX, HSD17B4, HSP90AA1, HSP90AB1, HSP90B1, HSPA12A, HSPA1B, HSPA2, HSPA4, HSPA5, HSPA6, HSPA8, HSPA9, HSPB1, HSPB6, HSPD1, HSPE1, IDH3A, IGSF8, IMPA1, INA, IPO5, IPO9, ITGAM, ITIH1, ITIH4, JUP, KMT2A, KNG1, KPLCE, KPNB1, KPRP, KRT1, KRT2, KRT6B, L1CAM, LASP1, LCP1, LDHA, LDHB, LGALS1, LGALS7, LIN7C, LMNA, LSAMP, LSP1, LTA4H, LTF, LUM, LXN, LZIC, MAG, MAP1B, MAP2, MAP4, MAP6, MAPK1, MAPK1IP1L, MAPT, MARCKS, MARCKSL1, MBNL1, MBP, MDH1, MDH2, MIEN1, MIF, MOG, MPP1, MPST, MSN, MT3, MTPN, MTX2, MVP, MYH9, MYL12A, MYL6, NACA, NAP1L4, NAPA, NAPB, NAPRT, NCAM1, NCCRP1, NDRG1, NDRG2, NDUFA12, NDUFA2, NDUFA5, NDUFA6, NDUFA7, NDUFA8, NDUFAF2, NDUFB9, NDUFS4, NDUFS6, NDUFV2, NECAP1, NEDD8, NEFH, NEFL, NEFM, NFASC, NHERF1, NIPSNAP3A, NME1, NME2, NPM1, NPTN, NQO2, NRCAM, NRGN, NSF, NSFL1C, NUTF2, OGN, OLA1, OMG, ORM1, OXCT1, OXR1, P4HB, PA2G4, PACSIN1, PADI2, PAFAH1B1, PAFAH1B2, PAFAH1B3, PAICS, PALM, PARK7, PCBP1, PCMT1, PCNP, PCP4, PCSK1N, PDCD6IP, PDHA1, PDHB, PDIA3, PDIA6, PDXK, PEA15, PEBP1, PENK, PEPD, PF4, PFDN4, PFDN5, PFN1, PGAM1, PGD, PGK1, PGLS, PGM2, PHB1, PHB2, PHGDH, PHPT1, PIN1, PIP, PIP4K2A, PITHD1, PKIA, PKLR, PKM, PKP1, PLEC, PLIN3, PLP1, PMP2, PNP, POF1B, PPBP, PPIA, PPP1R1B, PPP1R7, PPP2CA, PPP2R1A, PPP3CA, PPP3R1, PRDX1, PRDX2, PRDX3, PRDX5, PRDX6, PRELP, PRPS1, PRSS3, PSMA1, PSMA2, PSMA3, PSMA4, PSMA5, PSMA6, PSMA7, PSMB1, PSMB2, PSMB4, PSMB5, PSMB6, PSMB7, PSMC1, PSMC3, PSMC4, PSMD11, PSMD14, PSMD2, PSMD5, PSMD9, PSME1, PSME2, PSMF1, PTGDS, PTMA, PTPA, PURA, PVALB, QDPR, RAD23A, RAD23B, RAN, RANBP1, RBM3, RBP4, REXO2, RIDA, RNH1, RPIA, RPLP1, RPLP2, RPS7, RSU1, RTN1, RTN3, RUVBL2, S100A1, S100A10, S100A11, S100A14, S100A4, S100A6, S100A7, S100A8, S100A9, S100B, SBSN, SCFD1, SCRN1, SDHA, SEC14L4, SELENBP1, SEMG1, SEPTIN11, SEPTIN2, SEPTIN3, SEPTIN5, SEPTIN6, SEPTIN7, SEPTIN8, SEPTIN9, SERPINA1, SERPINA3, SERPINB12, SERPINB4, SFPQ, SH3BGRL, SH3BGRL3, SH3GL2, SIRT2, SKP1, SLC4A1, SLURP1, SNAP25, SNAP91, SNCA, SNCB, SNCG, SNRPD3, SOD1, SOD2, SORD, SPP1, SPRR1A, SPRR1B, SPRR2A, SPTA1, SPTAN1, SPTB, SPTBN1, SRI, SSBP1, ST13, STIP1, STMN1, STMN2, STOM, STRAP, STX1A, STX1B, STXBP1, SUCLG1, SUGT1, SYN1, SYN2, SYN3, SYT1, TAGLN2, TAGLN3, TALDO1, TANGO2, TBCA, TBCEL, TCP1, TF, TGM1, TGM2, TGM3, THY1, TIMM9, TKT, TMOD1, TMOD2, TMSB10, TMSB4X, TNR, TPD52, TPD52L2, TPI1, TPM1, TPM3, TPM4, TPP1, TPPP, TPPP3, TPSAB1, TRIM28, TSC22D2, TTN, TTR, TUBA1A, TUBA1B, TUBA4A, TUBB, TUBB2A, TUBB3, TUBB4A, TUBB4B, TUBB6, TUBB8, TUFM, TXN, TXNL1, UBA1, UBA52, UBAC1, UBE2L3, UBE2L5, UBE2N, UBE2O, UBE2V1, UBE2V2, UBQLN1, UBXN1, UCHL1, UCHL3, UFM1, UQCRB, UQCRC1, UQCRC2, UQCRFS1, UQCRH, UROD, UROS, USP14, USP15, USP5, VAMP2, VCAN, VCP, VDAC1, VDAC2, VGF, VIM, VSNL1, WARS1, WDR1, YOD1, YWHAB, YWHAE, YWHAG, YWHAH, YWHAQ, YWHAZ, ZNF165
Column: 40035_2022_297_MOESM1_ESM.xlsx-Quantified_proteins-Gene_name
Caption: [26, 27] with the standard settings and using a reviewed Homo sapiens UniProtKB/Swiss-Prot proteome (20,43**1**)  Additional file 1. Proteomics dataset, quantified proteins

Genes (18): ACTG1, ALB, CA1, CALM3, CAT, ENO1, GAPDH, HBA1, HBB, HBD, HSPA8, KRT1, KRT2, PRDX1, PRDX2, SNCA, SOD1, TMSB4X
Column: 40035_2022_297_MOESM1_ESM.xlsx-Proteins_in_all_samples-Gene_name
Caption: [26, 27] with the standard settings and using a reviewed Homo sapiens UniProtKB/Swiss-Prot proteome (20,43**1**)  Additional file 1. Proteomics dataset, quantified proteins

Genes (1947): A2M, AARS1, ABAT, ABCA2, ABHD12, ABHD17A, ABI1, ABI2, ABLIM1, ABR, ABTB1, ACAA1, ACAA2, ACADM, ACADVL, ACAT1, ACBD5, ACO2, ACP1, ACSBG1, ACSL1, ACSL3, ACSS1, ACTB, ACTG1, ACTN1, ACTR10, ACTR1A, ACTR2, ACTR3, ADA2, ADAM10, ADAM9, ADAR, ADCY2, ADD1, ADD3, ADGRE5, ADH5, ADIPOR1, ADORA1, AGT, AGTPBP1, AHCYL1, AHCYL2, AIF1, AIF1L, AIFM3, AK2, AK3, AK4, AK5, AKAP13, AKAP6, AKIRIN1, AKR1B1, AKR7A2, AKT1, ALAD, ALAS2, ALCAM, ALDH1A1, ALDH2, ALDH4A1, ALDH5A1, ALDH6A1, ALDH7A1, ALDH9A1, ALDOC, ALKBH5, ALOX5, ALOX5AP, ALPL, AMD1, AMER2, AMFR, AMPD2, AMZ2, ANAPC5, ANK1, ANK2, ANK3, ANKFY1, ANKH, ANKRD11, ANKRD12, ANKRD13A, ANKRD17, ANKRD40, ANKRD44, ANLN, ANP32B, ANXA1, ANXA11, ANXA2, ANXA5, ANXA7, AP1B1, AP2B1, AP2M1, AP3B1, APBB1, APBB2, APC, API5, APLP1, APLP2, APMAP, APOD, APOE, APP, AQP4, AQP9, ARAP1, ARAP2, ARCN1, ARF1, ARF4, ARF6, ARFGAP2, ARGLU1, ARHGAP21, ARHGAP25, ARHGAP26, ARHGAP27, ARHGAP30, ARHGAP45, ARHGAP5, ARHGAP9, ARHGDIB, ARHGEF12, ARHGEF37, ARHGEF4, ARHGEF6, ARIH2, ARL6IP1, ARL6IP5, ARL8B, ARLN, ARMCX3, ARNT2, ARPC2, ARPC3, ARPC5, ARPP19, ARRDC2, ARRDC3, ARRDC4, ASAH1, ASCC2, ASPH, ASRGL1, ATF4, ATF7IP, ATG13, ATG3, ATMIN, ATP1A2, ATP2B1, ATP5F1A, ATP5F1B, ATP5F1C, ATP5MC3, ATP5PB, ATP6AP1, ATP6AP2, ATP6V0A1, ATP6V0B, ATP6V0D1, ATP6V0E1, ATP6V0E2, ATP6V1A, ATP6V1B2, ATP6V1C1, ATP6V1E1, ATP6V1F, ATP6V1G2, ATP8A1, ATP9A, ATPAF1, ATRX, ATXN10, ATXN7L3B, AZIN1, B2M, BAALC, BACH1, BAG1, BASP1, BAZ2B, BBS2, BBX, BCAN, BCAP31, BCAS1, BCL2L1, BCL2L13, BCLAF1, BCR, BECN1, BEX3, BEX4, BHLHE41, BIN1, BIN2, BLTP2, BLVRB, BNIP2, BNIP3, BNIP3L, BPGM, BRD2, BRK1, BRWD1, BSDC1, BSG, BTBD1, BTBD3, BTF3, BTG1, BTG2, BUB3, BZW1, C11orf58, C14orf132, C1QB, C1orf198, C22orf39, C3, C3AR1, C6orf62, C6orf89, C8orf33, C9orf78, CA1, CA11, CA2, CAB39, CACYBP, CALCOCO1, CALCOCO2, CALM1, CALM2, CALM3, CALU, CAMK2A, CAMK2N1, CAMKK2, CAND1, CANX, CAP1, CAPG, CAPN2, CAPRIN1, CAPZA1, CAPZA2, CAPZB, CASC3, CAT, CAVIN1, CAVIN2, CBR1, CBX3, CBX5, CCDC25, CCDC47, CCDC85B, CCM2, CCND1, CCND2, CCND3, CCNDBP1, CCNI, CCNY, CCP110, CCT3, CCT5, CCT7, CD14, CD164, CD4, CD44, CD46, CD47, CD53, CD55, CD59, CD63, CD74, CD81, CD9, CD99L2, CDC34, CDC42SE1, CDC42SE2, CDC50A, CDK2AP1, CELF1, CELF2, CERCAM, CERS2, CES2, CFL1, CFL2, CFLAR, CHCHD2, CHI3L1, CHMP1B, CHMP2A, CHMP3, CHN1, CHPT1, CHST15, CHURC1, CIAO1, CIPC, CIRBP, CKAP5, CKB, CLASP2, CLCN3, CLDND1, CLIC1, CLIC4, CLINT1, CLIP2, CLIP3, CLK1, CLMN, CLTB, CLTC, CLU, CMAS, CMPK1, CMTM6, CNBP, CNDP1, CNDP2, CNN2, CNN3, CNOT1, CNOT7, CNOT8, CNP, CNPY3, CNTN1, CNTN2, COL9A2, COL9A3, COMT, COPA, COPB1, COPB2, COPE, COPG1, COPS6, COPS7A, COPS8, CORO1A, CORO1C, COTL1, COX4I1, COX5B, COX6A1, COX6C, COXFA4, CPD, CPE, CPLX2, CPNE2, CPPED1, CRAT, CRBN, CREB3, CREB5, CREBL2, CREBRF, CREG1, CRK, CRKL, CRTAP, CRYAB, CRYL1, CRYZL1, CS, CSDE1, CSE1L, CSF1R, CSF3R, CSNK1A1, CSNK1D, CSRP1, CST3, CTBP1, CTDSP2, CTNNA1, CTNNA2, CTNNA3, CTNNB1, CTNND2, CTR9, CTSA, CTSB, CTSC, CTSF, CTSS, CUL4A, CUX1, CX3CR1, CXCL16, CXCR1, CXCR2, CXCR4, CYB5R3, CYBB, CYBRD1, CYC1, CYCS, CYFIP1, CYFIP2, CYLD, CYP27A1, CYRIA, CYRIB, CYTH1, CYTIP, DAAM2, DAB2, DAD1, DAP, DARS1, DAZAP2, DBI, DBNDD2, DBNL, DCAF11, DCAF12, DCAF7, DCTN1, DCTN2, DCTN4, DCUN1D1, DDAH1, DDB1, DDHD2, DDX1, DDX24, DDX3X, DDX5, DEAF1, DENND11, DENND5A, DGCR2, DGLUCY, DHCR24, DHX15, DHX9, DICER1, DIO2, DIP2B, DIS3L, DIXDC1, DKK3, DLC1, DLD, DLG1, DLG2, DNAJA1, DNAJA2, DNAJA4, DNAJB1, DNAJB6, DNAJC15, DNAJC6, DNAJC8, DNER, DNM2, DNTTIP2, DOCK1, DOCK2, DOCK4, DOCK8, DPYSL2, DPYSL5, DST, DSTN, DTNA, DUSP1, DUSP3, DUSP6, DYNC1H1, DYNC1I2, DYNC1LI2, DYNLL1, DYSF, ECH1, ECHS1, ECPAS, EDIL3, EEF1A1, EEF1B2, EEF2, EEIG1, EFCAB14, EFHD1, EFHD2, EFR3A, EI24, EID1, EIF1, EIF2AK1, EIF2S1, EIF3A, EIF3B, EIF3F, EIF3I, EIF4A2, EIF4B, EIF4E, EIF4E3, EIF4EBP2, EIF4G2, EIF4H, EIF5, ELMO1, ELMO2, ELOVL1, ELOVL5, EMC2, ENDOD1, ENO1, ENO2, ENOPH1, ENPP2, ENSA, EPAS1, EPB41, EPB41L2, EPB41L3, EPB42, EPM2A, EPRS1, EPS15, ERBIN, ERMN, ESYT1, ETNPPL, ETS2, EVI2A, EWSR1, EXOC5, EXOC6B, EXOC7, EZR, F13A1, FADS1, FADS2, FAM107A, FAM107B, FAM120AOS, FAM168B, FAM171A1, FAM177A1, FAM32A, FAM53C, FAR1, FAXDC2, FBXL5, FBXO2, FBXO21, FBXO32, FBXO7, FBXO9, FBXW11, FBXW5, FBXW7, FCER1G, FCGR2A, FCGR3A, FCGR3B, FCGRT, FCHSD2, FCN1, FDFT1, FECH, FERMT3, FEZ1, FGD3, FGF1, FGFR2, FGR, FHL1, FIS1, FKBP5, FKBP8, FLII, FLNA, FLNB, FLOT1, FLOT2, FMNL2, FNTA, FOLH1, FOS, FOXO3, FPR1, FRMD4B, FRS2, FTH1, FTL, FTO, FURIN, FYB1, FYN, G0S2, G3BP1, G3BP2, GAB2, GABARAP, GABARAPL2, GABBR1, GAK, GAP43, GAPDH, GAPVD1, GAS7, GASK1B, GATM, GBA2, GBP2, GCA, GDE1, GDI1, GDI2, GFAP, GGTA1, GHITM, GIMAP4, GIT1, GLG1, GLO1, GLRX5, GLTP, GLUD1, GLUL, GM2A, GMFB, GMPR, GNA12, GNA13, GNAI1, GNAI2, GNAI3, GNAQ, GNAS, GNB1, GNG7, GNLY, GNPTAB, GNS, GOLGA4, GOLGB1, GOLM2, GOLPH3, GOT2, GPBP1, GPBP1L1, GPCPD1, GPI, GPM6A, GPM6B, GPNMB, GPR34, GPR37, GPRC5B, GPSM2, GPT2, GPX1, GPX4, GRAMD2B, GRB2, GRHPR, GRK2, GRK6, GRM3, GRN, GRSF1, GSN, GSPT1, GSTM3, GSTP1, GTF3A, GUCD1, GUK1, GYPC, H2AC6, H2AZ2, H3-3A, H3-3B, HABP4, HACD3, HADHA, HADHB, HAGH, HBA1, HBA2, HBB, HBD, HBP1, HBS1L, HCK, HCLS1, HDAC11, HDAC5, HDDC2, HDLBP, HELZ, HERPUD1, HGS, HHATL, HIF1A, HIF1AN, HIGD1A, HINT1, HIP1R, HIPK2, HIPK3, HK1, HLA-A, HLA-B, HLA-C, HLA-DMA, HLA-DMB, HLA-DPA1, HLA-DPB1, HLA-DQB1, HLA-DRA, HLA-DRB1, HLA-DRB5, HLA-E, HMGB1, HMGN1, HMGN2, HNRNPA1, HNRNPA2B1, HNRNPC, HNRNPD, HNRNPDL, HNRNPF, HNRNPH2, HNRNPH3, HNRNPK, HNRNPM, HNRNPR, HNRNPU, HOPX, HP1BP3, HPCAL4, HPS1, HSBP1, HSD17B4, HSDL2, HSP90AA1, HSP90AB1, HSP90B1, HSPA2, HSPA5, HSPA8, HSPA9, HSPB8, HSPD1, HTATSF1, HTRA1, ID2, ID4, IDH2, IDH3A, IDH3B, IDI1, IDS, IER2, IFI16, IFIT2, IFIT3, IFITM1, IFITM2, IFITM3, IFNGR1, IFNGR2, IGF2R, IGFBP7, IGSF8, IK, IKZF1, IL10RA, IL13RA1, IL16, IL17RA, IL6ST, IL7R, ILF2, IMP4, INPP5D, INSIG1, IPO13, IPO5, IPO9, IQGAP1, IQSEC1, IRAG1, IRAK1, IRF1, IRF8, ISCU, IST1, ITGAV, ITGB1, ITGB1BP1, ITGB2, ITGB5, ITM2A, ITM2B, ITM2C, ITPK1, ITPKB, ITPRID2, IVD, IVNS1ABP, JAK1, JAM3, JAML, JMJD1C, JUNB, KARS1, KAT2B, KAT7, KBTBD11, KBTBD2, KCNJ10, KCTD20, KDM5A, KDSR, KEAP1, KIAA0319L, KIAA0930, KIAA1191, KIDINS220, KIF1A, KIF1B, KIF1C, KIF2A, KIF5A, KIF5B, KIF5C, KLC1, KLF3, KLF6, KLHDC3, KLHL2, KLHL5, KLK6, KMT2C, KMT2E, LAMP2, LAMTOR4, LANCL1, LAP3, LAPTM4A, LAPTM5, LARP6, LARS1, LAS1L, LASP1, LAT2, LBR, LCP1, LDHA, LDHB, LDLRAD4, LEPROT, LEPROTL1, LGALS3, LGALS3BP, LGMN, LIFR, LIMCH1, LIMK2, LIPA, LITAF, LMO3, LPAR1, LPGAT1, LPIN2, LRP10, LRP3, LRRC8A, LRRC8D, LRRFIP1, LRRK2, LSP1, LSS, LTAP1, LYN, LYZ, MACF1, MACROH2A1, MAF1, MAG, MAGED1, MAGED2, MAN2A2, MAOB, MAP1A, MAP1B, MAP1LC3B, MAP2, MAP2K2, MAP2K3, MAP2K4, MAP3K2, MAP3K5, MAP4, MAP4K4, MAPK1, MAPK10, MAPK14, MAPK4, MAPK9, MAPKAP1, MAPRE1, MAPRE2, MARCHF2, MARCHF7, MARCHF8, MARCKSL1, MARF1, MARK3, MARS1, MAST3, MAT2A, MAT2B, MAX, MBNL1, MBNL2, MBNL3, MBOAT2, MBP, MCF2L, MCFD2, MCL1, MCM7, MCMBP, MDH1, MDH2, ME2, MED29, MEF2C, MEGF9, METRN, METTL9, MFAP3L, MFF, MFN2, MFSD1, MFSD6, MGAM, MGAT1, MGLL, MGST3, MICAL2, MID1IP1, MIMS2, MKRN1, MLC1, MLF2, MMD, MME, MNDA, MOB1A, MOB3A, MOBP, MOG, MON1B, MORF4L1, MORF4L2, MPC1, MPDZ, MPEG1, MPP1, MPRIP, MPZL1, MRAS, MRFAP1, MRFAP1L1, MRO, MRPS14, MS4A6A, MSN, MSRB1, MT3, MTCH1, MTCH2, MTFR1L, MTMR10, MTPN, MTURN, MTUS1, MVB12B, MVP, MX1, MXD1, MXI1, MXRA7, MYADM, MYBPC1, MYD88, MYH9, MYL12A, MYL12B, MYL6, MYLK, MYO10, MYO18A, MYO1F, MYO6, MYRF, N4BP2L2, NAA50, NACA, NADK, NAMPT, NAP1L1, NAP1L4, NAPB, NARS1, NBR1, NCAM1, NCBP2, NCF1, NCF2, NCOA1, NCOA4, NCOR1, NCS1, NCSTN, NDRG1, NDRG2, NDRG3, NDRG4, NDUFA10, NDUFA5, NDUFB9, NDUFS1, NDUFS2, NDUFS7, NDUFV1, NEBL, NEFL, NEK7, NENF, NET1, NFE2, NFE2L2, NFIA, NFKBIA, NFX1, NGRN, NHERF1, NIBAN1, NINJ1, NIPA1, NIPAL3, NIPSNAP2, NLRP1, NNT, NOLC1, NONO, NOTCH2, NPC1, NPEPPS, NPLOC4, NPM1, NPRL3, NR3C1, NRBP1, NRCAM, NRDC, NSD3, NSFL1C, NSMF, NTRK2, NUCKS1, NUCLEOLIN, NUDC, NUDCD3, NUDT16, NUMA1, NUMB, OAT, OAZ1, OAZ2, ODC1, OGA, OGFRL1, OLFM1, OLIG1, OLR1, OMG, OPA1, OPALIN, OPTN, OSBP2, OSBPL1A, OSBPL2, OSBPL8, OSBPL9, OSTF1, OTUB1, OXR1, P2RY12, P2RY13, P4HB, PA2G4, PAAF1, PABPC1, PACS2, PADI2, PAIP2, PAIP2B, PAK1, PALM2AKAP2, PAPOLA, PAPSS1, PAQR6, PAQR8, PARK7, PARP1, PARP14, PARP4, PBXIP1, PCDH9, PCGF5, PCIF1, PCM1, PCMT1, PCNP, PCSK6, PDCD4, PDE4B, PDE4DIP, PDE8A, PDHB, PDIA3, PDIA6, PDK4, PDLIM5, PDXDC1, PDXK, PEA15, PEBP1, PECAM1, PEF1, PELI1, PEPD, PEX19, PEX5L, PFDN5, PFKFB3, PFKL, PFKM, PFN1, PGAM1, PGD, PGK1, PGM1, PGRMC1, PHACTR3, PHC2, PHF10, PHGDH, PHLDB1, PHOSPHO1, PHYHIPL, PI4KA, PI4KB, PIAS1, PIGT, PIK3AP1, PIK3C2A, PIK3CD, PIK3IP1, PIK3R1, PIM1, PINK1, PIP4K2A, PITPNA, PITPNB, PITPNC1, PJA2, PKM, PKP4, PLAAT3, PLBD1, PLCL1, PLD3, PLD4, PLEK, PLEKHA1, PLEKHB1, PLEKHB2, PLEKHH1, PLEKHM2, PLIN3, PLLP, PLP1, PLPBP, PLRG1, PLS3, PLXNC1, PMP2, PMP22, PNISR, PNMA1, PNPLA8, PNRC1, PNRC2, POGK, POLDIP2, POLDIP3, POLR2B, POMGNT1, POMP, PON2, PPA1, PPBP, PPIA, PPP1CA, PPP1CB, PPP1CC, PPP1R12A, PPP1R16B, PPP1R1B, PPP1R3C, PPP2CA, PPP2R1A, PPP2R2B, PPP2R5C, PPP4R3A, PPP4R3B, PPP6R1, PPT1, PRCP, PRDX1, PRDX2, PRDX3, PRDX5, PRDX6, PREPL, PREX1, PRF1, PRKACB, PRKAR1A, PRKCB, PRKCD, PRKCZ, PRMT2, PRNP, PRPF38A, PRPF40A, PRPF6, PRPF8, PRR13, PRXL2A, PSAP, PSAT1, PSD2, PSD3, PSEN1, PSIP1, PSMA7, PSMB1, PSMB5, PSMB8, PSMC2, PSMC3, PSMC5, PSMD1, PSMD14, PSMD2, PSMD4, PSME1, PSME3, PSME3IP1, PSMF1, PTAFR, PTCD3, PTEN, PTGES3, PTGS1, PTGS2, PTK2, PTMA, PTP4A2, PTPN11, PTPN18, PTPN6, PTPRA, PTPRC, PTPRE, PTPRN2, PTPRZ1, PTTG1IP, PUF60, PUM1, PXK, PYGB, PYGL, PYURF, QDPR, QKI, QTMAN, R3HDM4, RAB10, RAB11A, RAB11FIP4, RAB14, RAB18, RAB1A, RAB22A, RAB2A, RAB31, RAB4A, RAB5A, RAB5B, RAB6A, RAB7A, RABEP1, RABGAP1, RABGAP1L, RAC1, RAC2, RACK1, RAD21, RAF1, RALB, RAN, RANBP10, RAP1B, RAP1GDS1, RAPGEF4, RASGRP3, RASSF2, RASSF4, RASSF5, RB1, RB1CC1, RBBP4, RBBP7, RBL2, RBM17, RBM23, RBM38, RBM39, RBM5, RBM8A, RBMX, RBPJ, RCAN1, RCAN2, RCBTB1, RCSD1, RDH11, RDX, REEP5, RESF1, RFTN2, RGCC, RGL1, RGS18, RGS2, RHBDD2, RHEB, RHOA, RHOBTB3, RHOG, RIOK3, RIPOR2, RMND5A, RNASE1, RNASET2, RNF10, RNF11, RNF114, RNF13, RNF130, RNF14, RNF141, RNF146, RNF149, RNF157, RNF187, RNF20, RNF213, RNF24, RNH1, RNPS1, RO60, RPA1, RPH3A, RPL10, RPL13, RPL13A, RPL15, RPL19, RPL21, RPL23A, RPL29, RPL3, RPL31, RPL32, RPL4, RPL5, RPL7, RPL7A, RPL8, RPL9, RPLP0, RPLP1, RPN1, RPN2, RPS14, RPS15, RPS18, RPS19, RPS2, RPS27A, RPS3, RPS3A, RPS4X, RPS5, RPS6, RPS6KA1, RPS6KA2, RPSA, RSRP1, RSU1, RTCB, RTF2, RTN1, RTN3, RTN4, RUFY3, S100A11, S100A8, S100A9, S100B, S1PR1, S1PR5, SAFB, SAMD8, SAMHD1, SAP18, SAR1A, SARAF, SARS1, SASH1, SASH3, SAT1, SBDS, SBF1, SCAF11, SCAMP2, SCARB2, SCCPDH, SCD, SCD5, SCOC, SCP2, SCRN1, SDC3, SDCBP, SDHD, SEC14L1, SEC23B, SEC31A, SEC62, SECISBP2L, SEL1L, SELENBP1, SELENOF, SELENOK, SELENOP, SELENOT, SELENOW, SELL, SELPLG, SEMA3B, SEMA4D, SEPTIN11, SEPTIN2, SEPTIN3, SEPTIN4, SEPTIN7, SEPTIN8, SERBP1, SERF2, SERINC1, SERINC3, SERP1, SERPINA1, SERPINB1, SERPINB6, SERPINE2, SERPINI1, SESTD1, SET, SETD3, SETD7, SETX, SF3B1, SF3B2, SF3B3, SFPQ, SFXN5, SGCB, SGK1, SGSM2, SH3BGRL, SH3BGRL2, SH3BGRL3, SH3GL3, SH3GLB1, SH3KBP1, SH3PXD2A, SHISA5, SHKBP1, SHTN1, SIAH2, SIK3, SIPA1, SIRT2, SKIC3, SKP1, SLA, SLAIN1, SLC11A1, SLC11A2, SLC1A2, SLC1A3, SLC24A2, SLC25A11, SLC25A18, SLC25A23, SLC25A3, SLC25A37, SLC25A39, SLC25A4, SLC25A44, SLC25A5, SLC25A6, SLC2A1, SLC2A3, SLC30A9, SLC35A4, SLC38A2, SLC3A2, SLC40A1, SLC44A1, SLC44A2, SLC48A1, SLC4A1, SLC6A1, SLCO1A2, SLCO2B1, SLK, SLU7, SMAD2, SMAP2, SMARCA2, SMARCA5, SMARCC1, SMARCC2, SMC1A, SMCHD1, SMG5, SMOX, SNAP25, SNCA, SND1, SNN, SNRNP200, SNRPN, SNTA1, SNU13, SNX1, SNX17, SNX19, SNX2, SNX27, SNX3, SNX5, SNX6, SOD1, SORBS1, SORL1, SORT1, SOS2, SP100, SP3, SPAG9, SPARC, SPARCL1, SPART, SPATA20, SPECC1, SPG21, SPG7, SPIN1, SPOCK1, SPOCK3, SPOP, SPP1, SPRYD3, SPTAN1, SPTBN1, SPTLC2, SPX, SQSTM1, SREBF2, SRGAP2, SRGN, SRI, SRP14, SRP68, SRP72, SRP9, SRPRA, SRRM1, SRRM2, SRSF11, SRSF3, SRSF4, SRSF5, SRSF7, SRSF8, SS18, SSH2, SSR1, SSU72, ST13, ST18, ST6GAL1, STAG2, STAMBP, STARD7, STAT1, STAT3, STAT5B, STAT6, STAU1, STIP1, STK10, STK25, STK4, STK40, STMN1, STMN4, STOM, STRADB, STRAP, STT3B, STUB1, STX12, STX7, STXBP1, STXBP3, SUB1, SULF2, SUMO1, SUMO2, SUN2, SUPT16H, SUPT5H, SURF4, SWAP70, SYK, SYNDIG1, SYNGR2, SYPL1, SYT11, TACC1, TADA3, TAF7, TAGAP, TAGLN2, TALDO1, TANGO2, TANK, TAOK3, TAP1, TAPBP, TARDBP, TARS3, TAX1BP1, TBC1D12, TBC1D5, TBC1D9B, TBCB, TBXAS1, TCEA1, TCF12, TCF25, TCF4, TCIRG1, TCP1, TCTA, TECR, TENT5C, TERF2IP, TESC, TEX2, TF, TFDP1, TFRC, TGFB3, TGFBR1, TGFBR2, TGOLN2, THEMIS2, THRA, THRAP3, TIMMDC1, TIMP3, TJP1, TKT, TLN1, TLR1, TLR2, TLR4, TM7SF3, TM9SF2, TM9SF3, TMBIM1, TMBIM6, TMC6, TMCC2, TMCC3, TMED10, TMED2, TMEM123, TMEM144, TMEM154, TMEM165, TMEM167A, TMEM219, TMEM230, TMEM248, TMEM50A, TMEM59, TMEM63A, TMEM98, TMEM9B, TMOD2, TMSB10, TMSB4X, TMX2, TMX4, TNFAIP2, TNFRSF10C, TNFRSF1B, TNS1, TNS3, TOLLIP, TOP2B, TOR1AIP1, TP53BP2, TP53INP1, TP53INP2, TPD52, TPD52L2, TPGS2, TPI1, TPM3, TPM4, TPP1, TPPP, TPPP3, TPR, TPT1, TRAFD1, TRAK2, TRAM1, TREM1, TRIM2, TRIM22, TRIM44, TRIM58, TRIP12, TRPC4AP, TSC2, TSC22D1, TSC22D3, TSC22D4, TSN, TSPAN14, TSPAN3, TSPAN5, TSPAN7, TSPO, TSR2, TTC1, TTC3, TTLL7, TTYH1, TUBA1A, TUBA1B, TUBA4A, TUBB, TUBB2A, TUBB2B, TUBB4A, TUBB4B, TUBG2, TUFM, TULP4, TUT7, TXN2, TXNIP, TXNRD1, TYMP, TYROBP, UBA1, UBA52, UBB, UBC, UBE2D2, UBE2D3, UBE2G2, UBE2H, UBE2L3, UBE2L6, UBE2N, UBL3, UBL7, UBQLN1, UBXN4, UCP2, UFM1, UGP2, UGT8, UHMK1, ULK2, UQCRC1, UQCRC2, UQCRFS1, UROD, UROS, USP10, USP11, USP12, USP15, USP4, USP46, USP47, USP9X, VAMP3, VAMP7, VAPA, VAPB, VASH1, VCAN, VCF1, VCL, VCP, VDAC1, VDAC3, VIM, VMP1, VNN2, VPS26A, VPS28, VPS35, VPS39, VPS41, VSIR, VTI1B, WAC, WAPL, WARS1, WASHC4, WBP11, WBP2, WDR1, WDR45, WDR45B, WDR48, WIPI2, WNK1, WSB1, WSB2, WWP2, XBP1, XPO6, XPOT, XRCC5, XRCC6, YBX1, YBX3, YIPF3, YIPF6, YME1L1, YPEL3, YPEL5, YTHDF3, YWHAB, YWHAE, YWHAH, YWHAQ, YWHAZ, ZBTB16, ZBTB20, ZC3H13, ZC3HAV1, ZCCHC24, ZCRB1, ZDHHC9, ZEB1, ZEB2, ZER1, ZFAND5, ZFAND6, ZFP36, ZFP36L2, ZFR, ZFYVE21, ZHX1, ZKSCAN1, ZMYND11, ZNF106, ZNF146, ZNF207, ZNF24, ZNF622, ZNF638, ZNF706, ZNFX1, ZYX
Column: 40035_2022_297_MOESM3_ESM.xlsx-Genelist-Ensembl_ID
Caption: The SynGO portal [**3**]  Additional file 3. SynGO enrichment analysis for RNA-seq data, filtered gene list and enrichment analysis

Paper: PMC9006459
